Paper: PMC9158148
Gene lists read by software from the paper's tables and supplementary files (Rummagene). Names were converted to human gene symbols, whatever the organism studied; row order is not kept.

Column: 12935_2022_Article_2616.nxml--Gene
Caption: to analyze TCGA combined with GTEx data, and the results were shown in Table **2**  Differences in the transcription level of the OTUD family in pancreatic cancer and normal pancreatic tissues (TCGA and GTEx)OTUD1*YOD1*OTUD3OTUD4OTUD5*OTUD6AOTUD6BALG13
Genes (5): ALG13, OTUD3, OTUD4, OTUD6A, OTUD6B
